Paper: PMC11298443
Source: Rummagene, which extracts columns of genes from supplementary tables. Genes are given as human symbols even where the study used another organism, and not in the table's order.

Column: Table2.xlsx-SheetName-symbol
Genes (17): DNMT1 DNMT3A DNMT3B SENP1 SENP2 SENP3 SENP5 SENP6 SENP7 SUMO1 SUMO2 SUMO3 TET1 TET2 TET3 TRDMT1 UBE2I
